Paper: PMC6105703
Gene lists read by software from the paper's tables and supplementary files (Rummagene). Names were converted to human gene symbols, whatever the organism studied; row order is not kept.

Column: OSP4-4-396.nxml--Unnamed_0
Caption: gene expression of proteins related to immune activation and innate defence (IL18 [interleukin‐18], TNFα, REG**3**)  Relative gene expression in ileum and proximal colon of pigs fed HFD or LFD at postnatal day 84IleumIL18PPARαZO2HMOX1TNFFGF19OCLNProximal colon
Genes (6): IL18 TJP2 HMOX1 FGF19 TNF OCLN

Column: OSP4-4-396-s001.docx-1-Gene
Caption: 2‐week acclimation period with ad libitum access to a standard low‐fat diet (LFD, Table **S1**)  Table S1. Experimental diet ingredient composition Table S2. Primer sequences for quantitative RT‐PCR analysis Table S3. Predominant bacteria phyla and genera in ileal digesta of pigs consuming HFD or LFD at PND 84 Figure S1. Baseline measurements before assigning treatment diets Figure S2. Microbial composition in ileal digesta Figure S3. Plasma LPS concentrations and intestinal alkaline phosphatase activity  Click here for additional data file
Genes (12): HMOX1 FGF19 IL18 OCLN TNF TCF7L2 GAPDH PPARA TJP2 TLR2 TLR4 REG3G
